Paper: PMC11988338
Source: Rummagene, which extracts columns of genes from supplementary tables. Genes are given as human symbols even where the study used another organism, and not in the table's order.

Column: ijms-26-02910.nxml-Table_2-Model
Genes (12): PLEKHM1 PUS7 TAS2R19 CCDC146 UROS MLXIP LRGUK KCNIP1 ENTREP1 TAFA1 SP1 FCSK
